Source: Rummagene, which extracts columns of genes from supplementary tables. Genes are given as human symbols even where the study used another organism, and not in the table's order.

Genes (8): HOXB4, EMX2, NTMT1, MYC, THBS4, FGF7, WDR81, HOXA13
Column: fgene-14-1094298.nxml--mRNA
Caption: At the same time, according to the correlation coefficient, the ranking was carried out (**Table 3**)  Cis-regulation predictive analysis on the differentially expressed lncRNAs and mRNAs was performed according to the correlation coefficientHOXB40.980.71FGF7THBS4HOXA130.54NTMT1MYCEMX2WDR81

Paper: PMC9939773
